Paper: PMC10661471
Source: Rummagene, which extracts columns of genes from supplementary tables. Genes are given as human symbols even where the study used another organism, and not in the table's order.

Column: main.nxml--Protein
Caption: in polynucleotide chains, but the biological consequences of their actions are highly diverse (see **Table 1**)  Overview of AID/APOBECs and selected adenosine deaminases and their characteristicsAIDAPOBEC1APOBEC2APOBEC3AAPOBEC3BAPOBEC3CAPOBEC3DAPOBEC3FAPOBEC3GAPOBEC3HAPOBEC4ADAR1ADAR2ADAR3TAdA/ADAT2
Genes (14): ADAR, ADARB1, ADARB2, AICDA, APOBEC1, APOBEC2, APOBEC3A, APOBEC3B, APOBEC3C, APOBEC3D, APOBEC3F, APOBEC3G, APOBEC3H, APOBEC4
